Paper: PMC8560769
Gene lists read by software from the paper's tables and supplementary files (Rummagene). Names were converted to human gene symbols, whatever the organism studied; row order is not kept.

Column: 41431_2021_908_MOESM3_ESM.xlsx-Lewis-Smith_Table_S3-Table_S3_The_number_of_individuals_with_each_etiology_and_their_PhenSim_score_within_each_of_100_3-month_age_intervals; 41431_2021_908_MOESM4_ESM.xlsx-Lewis-Smith_Table_S5-Table_S5_The_number_of_individuals_with_each_etiology_and_their_PhenSim_scores_within_each_of_10_age_intervals_of_increasing_duration; 41431_2021_908_MOESM2_ESM.xlsx-Lewis-Smith_Table_S1-Table_S1_The_number_of_individuals_with_each_genetic_etiology_and_their_EMR_usage
Caption: all disease genes found in two or more individuals (Fig. 2 and Supplementary Table **S3**)  Table S3
Genes (36): ATP1A3 CACNA1A CSTB DEPDC5 DNM1 DYNC1H1 FRRS1L GABRA3 GABRB3 GNB1 GRIN1 GRIN2A GRIN2B IQSEC2 KCNA2 KCNB1 KCNQ2 KCNT1 KIF1A MECP2 NEXMIF PCDH19 PRRT2 PURA SCN1A SCN2A SCN8A SLC2A1 SLC6A1 SLC6A5 SMC1A STXBP1 SYNGAP1 SZT2 TBC1D24 WDR45

Column: 41431_2021_Article_908.nxml--Genetic_etiology
Caption: **1**  The evidence for distinctive trajectories of phenotypic homogeneity and EMR usageKCNQ2SCN1ASCN2ASTXBP1IQSEC2PCDH19DEPDC5KCNT1PURAGRIN1KCNB1SCN8AATP1A3CACNA1APRRT2SYNGAP1MECP2SLC2A1GRIN2AFRRS1LTBC1D24SZT2SLC6A1NEXMIFSLC6A5GABRA3CSTB
Genes (27): ATP1A3 CACNA1A CSTB DEPDC5 FRRS1L GABRA3 GRIN1 GRIN2A IQSEC2 KCNB1 KCNQ2 KCNT1 MECP2 NEXMIF PCDH19 PRRT2 PURA SCN1A SCN2A SCN8A SLC2A1 SLC6A1 SLC6A5 STXBP1 SYNGAP1 SZT2 TBC1D24
